Gene lists read by software from the paper's tables and supplementary files (Rummagene). Names were converted to human gene symbols, whatever the organism studied; row order is not kept.

Genes (9): DHDDS, UBA1, EPHB4, DDR2, WDR45, RIT1, CACNA1G, CLCN1, WFS1
Column: 41525_2024_Article_449.nxml-Table_2-Gene

Genes (7): SERPINC1, PMP22, LMNB1, PAX6, SETX, DRC1, PANK2
Column: 41525_2024_449_MOESM1_ESM.pdf-0-Unnamed_3

Genes (6): ATXN8, ATN1, NOP56, NOTCH2NLC, ATXN3, ATXN7
Column: 41525_2024_449_MOESM1_ESM.pdf-1-Unnamed_1

Genes (6): ATXN7, ATXN3, NOTCH2NLC, TWNK, ATN1, NOP56
Column: 41525_2024_449_MOESM1_ESM.pdf-1-Unnamed_2

Genes (8): NOP56, ATXN8, CACNA1G, ABCD1, ATXN7, SERPINC1, NOTCH2NLC, DDR2
Column: 41525_2024_449_MOESM1_ESM.pdf-2-Unnamed_1

Genes (41): GALC, SETX, PANK2, SPTAN1, LAMB1, MTM1, CARD9, ANXA11, NPC1, PLA2G6, ADSS1, KCNMA1, F12, EXT1, STUB1, MTOR, TCF4, DDR2, SPG7, MT-ND5, PRDX3, HMBS, CACNA1A, CSF1R, GJA1, RRM2B, AARS2, DHDDS, ATM, CACNA1G, CYP2U1, WFS1, PLP1, RIT1, WDR45, UBA1, ABCD1, PRKCG, CLCN1, KMT2B, EPHB4
Column: 41525_2024_449_MOESM3_ESM.xlsx-Table_S2-Unnamed_1

Paper: PMC11604660
